Paper: PMC8209387
Source: Rummagene, which extracts columns of genes from supplementary tables. Genes are given as human symbols even where the study used another organism, and not in the table's order.

Column: Table_2.docx-0-Gene
Caption: molecules of AlkB family members screened from cBioPortal (the molecular names are provided in **Supplementary Table 2**)  Click here for additional data file
Genes (273): PARP15 CPAMD8 ADGRG5 LOC728392 ITGAX PIEZO2 PLPPR4 ITK DNAH10 ARHGAP9 NDNF FGR MATK TBX21 DNAH1 ABCA3 CHI3L1 AGAP2 FHAD1 PCDHGB7 BTNL9 SLCO2B1 GPR162 KCNJ5 GOLGA8A RASGRF1 NAPSA CTSV SIRPB1 ITIH5 CPNE5 TNXB P2RY13 CD37 FGD2 PRG4 MAOB HS3ST2 HP IRAG2 CCDC39 IL33 EME1 CACNA2D2 SEC31B LRRK2 LTB DPEP2 C1QTNF7 PLD4 DEPDC1 CDH6 RTN4RL1 IRAK3 FCGBP UBD PBK CAPN3 SULT1C4 CSF2RB CDC25C TTK CFP KCNRG RASGRP2 HLA-G CDHR3 COL14A1 HLA-DQB2 TOX2 MEIOC IGF2BP3 ADAM33 ECT2L CHI3L2 BOC CD1C RTN1 AFF3 PTGDS DYNLT5 IRF4 MCM10 IL7R DUOX1 ABCA6 NUF2 LRRN4 RAI2 PDZRN3 TNF SLIT3 ADRA2A CCDC170 B3GAT1 ZNF521 MRC1 CHIT1 PKNOX2 ZNF831 TLR10 CACNA1C WDFY4 SFTPB SCN4B CARD11 ABCB1 FAM107A PIK3R5 JAML PALD1 COLEC12 PRUNE2 TPPP3 CD5 MYO1F EPHB6 SPC25 FMO2 MYH11 RUNX3 SLC22A3 MUC5B PKDCC SPEG MGAT3 SYNE3 ADGRG2 TMEM59L ELN PRKCB LSAMP MAP6 RASGRP4 CIITA GAS7 SVEP1 RUBCNL NEIL3 UBE2T MFAP4 ITGAM VILL CR1 GABBR1 NLRC3 ATP6V0D2 TBX4 FCMR FCRL5 HYDIN SLC6A12 MMP7 VWF TBC1D10C HLA-DQB1 AGER CLDN2 ROS1 FUT7 PTH1R PDZD4 ABI3BP CCDC146 SELP ZNF662 TFPI2 ZAP70 TTLL9 SLC26A4 DES RASAL3 FCN1 CD22 MZB1 BIRC5 ITGAL LAMA2 ZNF154 DRC3 MMRN1 MYO1G VSIG1 TMEM273 CRLF1 DOCK2 CACNA1H TESMIN TNFAIP2 SFTPD ABCA9 TPSB2 SNX20 LY9 AGTR1 NFASC COL13A1 S100B ZNF683 NRXN3 PCLAF SLC46A2 IL21R SDK2 ADAMTS10 CASS4 SFTPA2 P2RX1 PLXNC1 ITIH4 COL27A1 CCR7 LAX1 ZMYND10 ZBP1 CFAP70 IL16 PIK3R6 CXCR5 PIGR HMCN1 TSPOAP1 AOC1 PRAM1 PARVG PLCB2 NKD2 CX3CR1 OXTR ARHGAP30 PCDHGB6 HLA-DQA1 SPN ANOS1 NCF1 F5 BCL11B TUB SPIB NLRP1 CDH23 LILRB5 IGSF9B CORO2B LILRA6 CBFA2T3 IRF8 MUC4 NHLRC4 KLHL6 POU2AF1 COL7A1 APOBR HPGDS CCR6 OIP5 PRKCQ STAC PLCH2 LRRC4 ITGB2 C7 CTTNBP2 PPP1R16B ACAP1 CELF6 RYR2 CD84 SPATA18 PCDHGA10 FCRL2 CLEC10A LGR6

Column: fcell-09-633927.nxml--Name
Caption: find that B cells were significantly associated with the clinical outcome of LUAD patients (**Table 2**)  The Cox proportional hazard model of the ALKB family and six tumor-infiltrating immune cells in LUADB cellCD8_TcellCD4_TcellMacrophageNeutrophilDendriticALKBH1ALKBH2ALKBH3ALKBH4ALKBH5ALKBH6ALKBH7ALKBH8FTO
Genes (6): ALKBH8 ALKBH7 ALKBH4 ALKBH2 ALKBH5 ALKBH1

Column: fcell-09-633927.nxml--Unnamed_0
Genes (9): ALKBH1 ALKBH2 ALKBH5 FTO ALKBH7 ALKBH4 ALKBH3 ALKBH8 ALKBH6
